Paper: PMC7517826 (part 13 of 13)
Gene lists read by software from the paper's tables and supplementary files (Rummagene). Names were converted to human gene symbols, whatever the organism studied; row order is not kept.

Column: 13045_2020_941_MOESM16_ESM.xlsx-Supplementary_Table_3-Unnamed_70
Genes (89): MATN2, FANCD2, ZNF75D, ERCC6, OSBP, KNTC1, STK39, WDR76, FANCE, RBAK, SNX30, ARHGAP23, NUP155, NCAPH2, LSM11, ADAM22, CEP192, CLDN12, CHKA, MAST2, EEIG2, MLLT1, RNF217, DNAJC16, FAAP24, SLC67A2, RNASE1, MRGBP, OPRL1, PLAU, OCRL, EIF4ENIF1, BCOR, STX2, TAB3, ZFPM1, FIGNL1, TECPR2, PLS1, ZNF718, SLC12A2, ZNF407, ZNF616, CDK14, B3GLCT, KANSL1L, ZNF768, LOXL3, TMEM86B, MTHFD1L, CIPC, FOXJ2, CLEC16A, GHRL, GTF2H2, SKI, EPC2, ATG2A, ZNF526, PLB1, PXYLP1, DCLRE1B, RUFY2, DET1, ZNF449, LRRC1, PCBP3, KMT2D, COL18A1, RNF169, LNX2, CENPL, TRIM16, NKG7, TCFL5, BCORL1, TTC7B, H2BC15, ROCK2, RAB11FIP2, ARHGAP33, NME8, SMTN, DOCK5, LCLAT1, PKP2, TASOR2, TCF19, ZNF839

Column: 13045_2020_941_MOESM20_ESM.xlsx-P25-Unnamed_1
Caption: myeloid, erythroid, and lymphoid lineages using Microwell-seq (Fig. 6b, Fig. S12D-E and Supplementary Table **13**)  Additional file 20: Table S13. Marker genes of P25, P10, and P17 in Monocle3-UMAP
Genes (37): RPS14, AHSP, S100A9, MT-CO3, TMSB4X, FTL, HMGB2, SRGN, CTSG, FCGR3A, FTH1, LYZ, RPS18, HBA1, HEMGN, RPS26, B2M, HBB, BLVRB, S100A8, RPL34, RPL31, MT-CO1, RPL7, GYPA, RPS27, RHAG, AKR1C3, HBD, HBA2, HBM, PRDX2, S100A11, CA1, GYPB, RPS6, PCLAF

Column: 13045_2020_941_MOESM20_ESM.xlsx-P10-Unnamed_1
Caption: myeloid, erythroid, and lymphoid lineages using Microwell-seq (Fig. 6b, Fig. S12D-E and Supplementary Table **13**)  Additional file 20: Table S13. Marker genes of P25, P10, and P17 in Monocle3-UMAP
Genes (37): RPL34, GYPA, RPL27A, LYZ, RPS23, RPL31, RPS27A, TMSB4X, HBM, S100A8, HLA-DRA, HLA-DPB1, CST7, RPS3A, PRTN3, MPO, RPL7, CD74, ELANE, HBD, PGLYRP1, RPL10, RPS14, RPS18, RPS27, LTF, RPL26, CA1, HLA-DRB1, SRGN, AZU1, RPS6, RPL3, S100P, MZB1, S100A9, AHSP

Column: 13045_2020_941_MOESM20_ESM.xlsx-P17-Unnamed_1
Caption: myeloid, erythroid, and lymphoid lineages using Microwell-seq (Fig. 6b, Fig. S12D-E and Supplementary Table **13**)  Additional file 20: Table S13. Marker genes of P25, P10, and P17 in Monocle3-UMAP
Genes (109): FCER1G, EEF1A1, MT-CO3, FCGR3A, CD24, BPI, RPS18, HLA-DRA, FTH1, SLC25A39, DERL3, SNCA, CST3, MZB1, RPS27A, PRDX2, HEMGN, UBE2C, ANXA2, HMBS, RPLP0, CA1, RPL34, ALOX5AP, TCN1, RPS14, MT-ND4, SLC2A1, S100P, RPL27A, RPL32, SELENBP1, ISG20, AHSP, ITM2C, RNASE3, RPS6, EPB42, PGLYRP1, STMN1, TMSB4X, HBM, RPL3, RPS3A, RPL5, JCHAIN, TFRC, CLC, RPL10, TUBB, GYPB, MMP8, TUBA1B, CST7, RPLP1, S100A9, PSAP, RPL7, PRSS57, HBB, ALAS2, FCN1, S100A11, CTSS, UROD, B2M, MYL4, RPL31, SRGN, RPL15, BLVRB, RPL13A, SLC25A37, GYPA, RPS23, RPL21, S100A6, LGALS1, MT-CO1, RPS2, HLA-DRB1, POU2AF1, PRTN3, RNASE2, DEFA4, LYZ, GYPC, AZU1, RPL9, RHAG, SPINK2, S100A8, HBD, ELANE, RPS19, CTSG, ACTB, AQP1, SLC4A1, EIF1AY, RPS3, VCAN, HBA2, S100A4, CEACAM8, HBA1, TMSB10, CD74, DEFA3
